Paper: PMC4701853
Source: Rummagene, which extracts columns of genes from supplementary tables. Genes are given as human symbols even where the study used another organism, and not in the table's order.

Column: zeg59.nxml--Target_Gene
Caption: Maternal obesity was accompanied with reduced placental gene expression for mTOR (**Table 5**)  Effects of Maternal BMI on Gene Expression Markers of Energy Sensing and Balance, Oxidative Stress, and Inflammation in Placenta of N, OW, O, GDMN, and GDMO Pregnant WomenAMPKAkt1mTORp70S6KB1LEPLEPRIGF1RIRS1UCP2SIRT1PPAR-γTLR4GR-α
Genes (7): IRS1, UCP2, IGF1R, LEP, LEPR, TLR4, SIRT1
